Paper: PMC12748881
Gene lists read by software from the paper's tables and supplementary files (Rummagene). Names were converted to human gene symbols, whatever the organism studied; row order is not kept.

Column: 41598_2025_30213_MOESM1_ESM.docx-2-Gene
Genes (314): ACAT2, ACIN1, ADAR, ADNP, AHNAK, ALB, ALDH1A1, ALDOA, ALDOB, ALYREF, ARGLU1, ARID1A, ARID3A, ARID3B, ARPP19, BCLAF1, BOLA2, BRD4, BTF3, BZW1, BZW2, C19orf53, CACYBP, CALD1, CALM1, CALML5, CALR, CBR1, CBX3, CBX5, CCNA2, CCT5, CD2BP2, CDC5L, CDV3, CDYL, CEBPZ, CFDP1, CHD4, CHERP, CNN2, CNN3, COPS4, CRABP2, CSRP1, CSRP2, CWC15, DDX17, DDX18, DDX21, DDX39A, DDX39B, DDX3X, DDX41, DDX42, DDX46, DDX5, DECR1, DFFA, DHRS7, DHX16, DHX9, EAF1, ECHDC1, EDF1, EEF1A1, EEF1G, EEF2, EHMT2, EIF3D, EIF3J, EIF4G1, EIF4G2, EIF4H, EMG1, ENO1, ENSA, FABP5, FAM50A, FKBP3, FLYWCH2, FUBP1, G6PD, GAPDH, GATAD2A, GATAD2B, GFAP, GIGYF2, GTF2F1, GTF2I, H1-2, H1-3, H1-5, H2AJ, H2AX, H2AZ1, H2AZ2, H2BC12, H2BC13, H2BC14, H2BC15, H2BC17, H2BC18, H2BC21, H2BC26, H2BC3, H2BC5, H2BC9, H3-3A, H3C1, H3C15, H4C1, HCFC1, HDAC1, HDAC2, HDGF, HDGFL2, HEXIM1, HLTF, HMGA1, HMGB1, HMGN1, HMGN2, HMGN3, HMGN4, HNRNPA1, HNRNPC, HNRNPD, HNRNPF, HNRNPH1, HNRNPK, HNRNPL, HNRNPM, HNRNPU, HSDL2, HSPE1, IARS2, IFI16, IK, IKZF1, ILF2, ILF3, IRF2BP2, JMJD1C, JPT1, JPT2, KHDRBS1, KHSRP, KIF2C, KRT1, KRT10, LAP3, LCP1, LDHB, LEMD3, LGALS1, LRPPRC, LSP1, MAGOH, MAGOHB, MAP2K4, MAPRE1, MBD2, MBP, MDC1, MKI67, MNDA, MPHOSPH6, MSN, MTA1, MTA2, MYH13, NCDN, NEFL, NHLRC2, NOC3L, NOLC1, NONO, NOP2, NPM1, NSUN2, NUCKS1, NUCLEOLIN, NUDT21, NUDT5, NUP133, NUP50, PABPC1, PABPN1, PAK2, PARP1, PCBP1, PCBP2, PCMT1, PCNP, PDAP1, PDLIM1, PES1, PFKM, PFKP, PFN1, PGK1, PHC3, PHF6, PKM, POLDIP3, PPIA, PPIL4, PPM1G, PPP1CB, PPP1CC, PPP1R2B, PRAM1, PRCC, PRDX1, PRKDC, PRPF6, PSMA7, PSMC1, PSME3IP1, PTBP1, PTMA, RACGAP1, RALYL, RAN, RANBP2, RB1, RBM10, RBM14, RBM17, RBM25, RBM39, RBMX, RCC2, RECQL, RFC1, RFC4, RIMS1, RPA1, RPL13, RPL14, RPL22, RPL24, RPL29, RPL5, RPS11, RPS23, RPS27A, RRP1B, RSL1D1, S100A11, S100A4, S100A6, SAFB, SARNP, SATB1, SET, SF3A1, SF3B1, SFPQ, SH3GL1, SMARCA5, SMARCC1, SMARCC2, SMC3, SNRPA1, SOD1, SPR, SRP14, SRRM1, SRRM2, SSB, STMN1, SUB1, SUMO2, TCOF1, TERF2, THOC2, THRAP3, THUMPD1, TKT, TMA7, TMPO, TMSB4X, TOP2B, TP53, TPM4, TPR, TRIM28, TRIR, TSSC4, U2AF2, U2SURP, UBE2E1, UBE2M, UPF1, VARS1, VIM, WAS, WBP11, WDR33, WIZ, XPO5, XRCC4, YLPM1, ZC3H18, ZC3H4, ZMYM3, ZNF207, ZNF280C, ZNF706, ZNFX1, ZRANB2, ZYX
